Source: Rummagene, which extracts columns of genes from supplementary tables. Genes are given as human symbols even where the study used another organism, and not in the table's order.

Genes (100): ADAM12, AKAP6, ATP6V0D1, ATP7A, AXL, BARHL1, BST1, C5, C5AR1, C6, CACNA2D1, CALCR, CALM1, CCNJL, CD1D, CGB7, CLIC5, CLPP, CWC22, DCDC2, DPP8, DTNBP1, ECSIT, EIF2B3, FYCO1, GINS1, GPR84, H3C12, HM13, HP1BP3, IST1, KAT2B, LIMD1, LIME1, MATN4, MDC1, MESP1, MRPL37, NDUFS3, NOS2, NPAT, NUMB, NUP58, P2RX6, P2RY1, P2RY2, PCGF2, PDGFB, PDK3, PECAM1, PEX10, PKIA, PLAU, PLCB2, POLD2, POLR2G, PPP2R1A, PPP2R3C, PRKAG2, PRR5, PSMD6, PSMD8, PTPN2, PTPRD, RAB39A, RAD51B, REG3A, RET, RGS1, RIPK1, RNF112, RPA3, RPS27A, RPS29, RTN4R, RYR1, SFRP1, SIX4, SLA2, SLC30A6, SMC1A, SNAI1, SNAP25, STC1, TBL1X, TESPA1, TIMP1, TMEM38B, TREM2, TXN, UMOD, VANGL2, VAV1, VDAC3, WIPF1, WNT7A, WNT9B, YWHAG, YY1, ZNF830
Column: bt-30-1-98-supple2.xlsx-GO_BP-Unnamed_982

Genes (101): ADAM9, AIFM1, ANKRD27, ARHGEF11, ARHGEF2, ATCAY, ATF7IP, ATOH1, AVPR1A, BGN, BNIP3, BPIFA1, BST2, C5AR1, CACNB1, CDC50A, CDK1, CEP135, CNOT9, COL18A1, EIF2B2, EPS8L3, FGF18, FURIN, GPR87, H3C10, HACD3, HDGFL3, INO80D, IRS2, LAT2, LEPROT, MAGI2, MRPL51, NAA10, NDEL1, NOS3, NPM1, NR1H2, P2RY2, P2RY6, PDE4D, PDK4, PER2, PEX12, PEX5L, PF4, PHLDB2, PIF1, PLCB3, PLCD1, PNOC, POLB, POLE, PPP1R1A, PRKAA1, PRKCZ, PRKN, PRX, PTCH1, PTPN6, PTPRF, RAD51D, RFX3, RGS2, RIF1, RNASEH2B, RNF113A, RNF125, RNF135, ROBO3, ROCK2, RPL24, RSAD2, RSU1, RTN4, RYR2, SCN3B, SERPINF1, SMARCAD1, STK3, TBXAS1, TIMP2, TMC7, TMEM203, TRIL, TRIM34, TWIST1, TXN, TYR, USP11, VCAM1, VEGFA, WNK1, WNT10B, WNT4, WT1, YWHAB, ZEB2, ZFP36, ZNF236
Column: bt-30-1-98-supple2.xlsx-GO_BP-Unnamed_983

Genes (101): APPL2, AURKB, BAK1, BNIP3L, BTG2, C2CD5, C6, CACNB2, CARD11, CCAR1, CCR2, CDK1, CDYL, CEACAM1, COPS7A, CTSA, EIF2B5, ENPP1, ESPL1, FGF16, FIG4, FIP1L1, GOLPH3L, GPHRB, GPR88, H3C2, HGS, HMGA2, HYAL2, IL26, KDM5D, LRP8, MAP3K12, MAPK8IP1, MCPH1, MEIS3, METTL14, MRPL30, MSN, MUL1, MYO3A, NOTCH1, NRF1, NSD2, P2RY4, PAEP, PAX2, PDE8A, PDGFRA, PEBP1, PEX13, PHB1, PID1, PJA2, PLCG1, PNLIP, POLE2, POLG, POLR2H, PPM1B, PRKCB, PSMD9, PTEN, PTPRJ, RARA, RGS2, RGS3, RNF43, RPL26, RYR2, RYR3, SEC24D, SEMA5A, SF1, SFRP2, SHANK3, SLC6A5, SLFN11, SOD1, SPHK1, SPIN2B, STAP2, STK26, STK4, SVIL, TEK, TIMP3, TLR8, TNFRSF14, TUSC3, UBA52, UBE2Z, ULK1, UPK3A, USP9X, VEGFA, VIL1, WT1, XBP1, ZC3H12A, ZC4H2
Column: bt-30-1-98-supple2.xlsx-GO_BP-Unnamed_984

Genes (98): ACTN1, AFTPH, ALX1, ANTXR1, ANXA8, ARID1A, BDNF, BORCS8, C2CD2L, CACNA2D1, CACNA2D3, CACNB3, CAMK1, CAPN2, CD36, CDC16, CDY2A, CEP57, CNTN5, CUL1, DHX33, E2F8, EIF2S2, EZR, FCMR, GINS1, GLRA3, GPR173, GSKIP, H4C1, HACD3, HMBOX1, IL1R2, IL23A, MRPL27, MST1, NEFL, NEURL1, NEXN, NOTCH3, NR1H4, NR2F2, NRL, NRP2, OAZ3, P2RY6, PAFAH1B1, PAX4, PDCL, PEX14, PHIP, PLAC8, PLCG2, PLG, POLR2I, PPP2R5B, PRDM2, PRKAA2, PRKCE, PRKG1, PSMD10, PTPN11, PTPRK, RAB17, RARG, RCOR3, RGS4, RHEB, RIPK2, RIPK4, RNF34, RPS3, SCO1, SERPINB9, SIX4, SNX27, SORL1, SPN, STARD13, STEAP3, SULT2B1, SYT12, TAC1, TESC, TIMP4, TTYH1, TWIST1, UBB, UBE2J1, UBE2R2, USF1, VEGFC, WASHC5, WNT4, WNT5A, XBP1, XRCC2, ZFP36
Column: bt-30-1-98-supple2.xlsx-GO_BP-Unnamed_985

Genes (100): ANKFY1, ARHGEF2, ARID4A, ATOX1, BANK1, BMAL2, CACNB1, CACNB4, CCAR2, CCR2, CDC42, CDK5RAP3, DDR1, DDX21, DNAH11, DPH6, DRGX, ENPP3, FIBP, FZD3, G0S2, GNG2, GPR85, H3-4, H4C4, HR, KNTC1, LOXL3, LRIG2, MAGED1, MAPK1, MBIP, MICALL1, MINK1, MSX2, MTDH, NAE1, NDE1, NDNF, NLRP2, NOTCH4, NPRL3, NRP1, P4HB, PAX6, PDE2A, PDE8A, PDGFA, PELI1, PEX7, PGM2, PHYH, PICK1, POLR2J, PPP2R3C, PPP2R5C, PRKCG, PTPRM, RBM10, RBM19, RGS7, RHBDL2, RHOJ, RIT2, RPS6KB1, S100A1, SCN3B, SDC1, SERPINB13, SERPINF2, SLAMF7, SLC8B1, SLITRK6, SORT1, SOX2, SPTAN1, TACC1, TBX18, TBXT, TGFB1, TLR7, TLR9, TMF1, TNFRSF18, TPCN1, TSPEAR, UBC, UBP1, UNC93B1, USF2, USP7, VEZF1, VILL, VIM, WAS, XBP1, YBX1, YES1, ZBTB14, ZEB2
Column: bt-30-1-98-supple2.xlsx-GO_BP-Unnamed_986

Genes (102): ACSL5, ADAM17, AKIRIN1, ANLN, APOLD1, ARNT2, ASAP1, ASH1L, ASTN1, ATP6V1G2, BANK1, BCAN, BCAS3, BPI, CACNG1, CASP9, CCNA2, CCP110, CD3E, CD4, CDK11B, CFLAR, CNTN2, CREB3L1, CTDSPL2, DCUN1D1, DDX41, DHFR, DOCK7, DUSP26, ENY2, FBXO31, FBXW7, GDAP1, GMPR2, GNG2, GPR88, H4C6, H4C9, HAP1, HDAC7, KDM5A, KDM6A, LARS1, LITAF, LRP8, LSM2, MAPK3, MYO18A, NEUROD1, NFKBID, NOX4, NPAS1, NTRK2, PCBD1, PCYT1B, PDGFB, PEX13, PIGR, PIK3CA, PLXNB1, POLR2K, PPP1R2, PPP1R2C, PRKACA, PRKCE, PSMD11, PTPRO, RAB1B, RABGAP1L, RAP2C, RGPD3, RGS10, RHOT1, RLN2, RNF125, RRM2, S100A8, SAFB, SELENOS, SERPINE1, SGK1, SLC38A5, SMARCAL1, SOX3, TH, TNF, TNFRSF11A, TNIP2, TRADD, TRPM3, TRPV1, TYROBP, UBE2A, UBE2D1, USP9Y, VDR, WIPF1, XRCC5, YY1, ZIC2, ZP3
Column: bt-30-1-98-supple2.xlsx-GO_BP-Unnamed_987

Genes (101): ADAMTS12, ADAMTS2, ARHGAP44, ATP5F1D, AXIN1, BARD1, BCL6, BGLAP, BRPF1, CALM1, CALM2, CCNA1, CDC73, CLIC5, CLN6, COLGALT1, CPAP, CXXC5, CYCS, DCLK1, DLGAP5, EHMT1, G0S2, GABRQ, GDF15, GPR37L1, H4C12, KCNK10, KNDC1, LHX9, LUZP1, MAGI2, MAPK6, MFN2, MOV10L1, MYH9, NAT8, NF1, NOG, NPAS2, NTRK3, NUP62CL, PAK1, PAX7, PDCL3, PDGFRA, PF4, PIAS4, PIK3C3, PIK3CB, PLXNB3, POLR2L, PPP1R3C, PPP3CA, PPP3CB, PRDX1, PRKACB, PROM1, PSMD12, PTPRS, RAB23, RBBP8, REPS2, RGN, RGS12, RTKN, S100A9, SCARA3, SDC2, SELENOS, SEMA7A, SH3GL2, SHANK1, SLMAP, SLN, SOX9, SRC, SSH1, SUSD4, SYMPK, SYT3, TAGLN, TAS2R5, TBCD, TNFAIP1, TNFRSF10B, TNFSF14, TRIAP1, TRRAP, TSPO, UBE2B, UBE2I, VAV2, VDR, VEGFA, VRK2, WNT5A, YES1, ZIC1, ZNF8, ZP4
Column: bt-30-1-98-supple2.xlsx-GO_BP-Unnamed_988

Genes (101): ADAM15, ADAMTS1, ALDH1A2, ATP5F1B, AURKAIP1, AVP, AXIN2, CBFA2T2, CD14, CEACAM1, CHRDL1, CKAP5, CMPK1, CNBP, CPPED1, CRLF1, CSPP1, EAPP, EEF1E1, ERRFI1, FBXW5, FXYD1, GSKIP, GTSE1, H4C11, HAVCR2, IL23A, IP6K2, KCTD17, KIF14, KIF18A, KLF5, LIN28A, LRRC8E, MAFB, MAPK12, MAPK7, MAPKAPK3, MESP1, METTL16, MYH10, NF2, NLGN3, NOX4, NPAT, PAK1, PAX8, PBX1, PCYT1A, PDGFRB, PF4V1, PIK3R1, PIM1, PLEKHA1, PML, POMC, PON1, PRKACG, PRKCI, PSMD13, PTBP2, PVR, RGMA, RGS13, RNF31, ROR2, S100A10, SDC4, SEC16A, SEH1L, SH3GL3, SLC25A20, SLC46A2, SLPI, SOST, SOX10, SRCIN1, SRP14, SSH1, STK24, SUMO1, SYNJ2BP, TBCE, TENM2, TGIF2, THRSP, TICRR, TNFAIP3, TNFRSF10A, TRIM4, UBE2L3, UNK, VCAM1, VEGFA, VGF, VPS13C, WAS, WNT11, XPR1, ZAP70, ZIC2
Column: bt-30-1-98-supple2.xlsx-GO_BP-Unnamed_989

Genes (96): ADAM9, ATXN7L3, AUP1, BAG4, BAP1, BCL10, CAD, CCDC88A, CCL2, CCND1, CCNK, CDON, CLTCL1, DSCAML1, DYNLT1, ETAA1, EVL, FANK1, FTO, FXYD3, FZD5, GAL3ST1, GCNT4, GPR52, H4C3, HGS, IL20, ITIH5, KATNBL1, KCNAB1, LLPH, MAPK8, MBIP, MED12, MKKS, MTDH, MTERF3, MYLK, NECAB2, NECTIN1, NEK11, NFATC4, NKX2-1, NOX3, NPM1, NR1H4, NUP98, ORAI2, PDGFA, PFN1, PHACTR4, PIK3CD, PIK3R2, PMP22, PPP1R7, PPP3CB, PRKCZ, PTPRB, PWP2, RGS16, RPL14, S100A12, SAV1, SDCBP, SELENON, SFI1, SGPL1, SHC1, SLC22A11, SLC33A1, SLC35C1, SOX11, SPPL2A, SSH2, STAT1, SYTL2, TAF10, TAF9B, TAPBPL, TAS2R5, TNFRSF1B, TREM2, TRPV1, UBE2N, UCN, UPB1, VEGFA, VEGFB, WNT5A, WWC3, XPO1, XRN1, ZFAND1, ZIC3, ZNF12, ZNF16
Column: bt-30-1-98-supple2.xlsx-GO_BP-Unnamed_990

Genes (100): ACTC1, ACVR2A, AHNAK, AMIGO1, ARID1A, ATP6V0A1, ATP7A, BAD, BCL3, BID, BORA, CA2, CCL5, CDC42, CDC45, CDH1, CHAC1, CNBP, CTDP1, CUL7, CYTL1, DCDC2, DDRGK1, FGF18, FNBP1L, FOXH1, FOXP3, GABRQ, GADD45GIP1, GHRL, GNB1L, GORASP1, GPATCH2, GPR37L1, HDAC8, HERC3, HSP90B1, IKBKG, ITSN2, KCNIP4, KLF4, LGR4, LIN7C, LRAT, MAPK1, MAPK9, MICALL2, MYO1C, NDFIP1, NECTIN2, NFE2L2, NR4A2, NRF1, NRG2, PAK2, PDGFB, PDK2, PFN2, PIAS4, PIH1D1, PIK3CG, PIN1, POR, PRDM11, PRDX1, PRKAG1, PRMT6, PTPRC, RAMAC, RASAL1, RBP4, RPRD1B, SAA1, SCARF1, SCG2, SDF2, SMAP1, SOX15, SPIN2A, SSH1, STAT2, TBPL1, TBX1, TM7SF2, TMUB1, TNFRSF14, TNIP3, TSN, UBE2V1, UCP1, USP9X, VEGFB, VEGFC, VKORC1, VSNL1, WASHC3, XBP1, XRCC1, ZDHHC3, ZNF24
Column: bt-30-1-98-supple2.xlsx-GO_BP-Unnamed_991

Genes (97): ACOX2, ARHGEF2, ATP5F1B, AZIN1, BAG6, BCL2, BCL6, BTRC, CALM2, CALM3, CASP3, CASQ1, CD244, CD38, CD4, CD40, CD6, CDK1, CTTNBP2NL, DDIT4, DMRTC2, DYSF, EFTUD2, FBXO31, FIS1, GFI1B, H4C8, HERC2, IFITM1, IQGAP1, KLF4, KLF7, MAP2K1, MAP9, MAPK12, MESP1, MTMR9, MYO5A, MZF1, NFKB1, NLE1, NR4A3, NRL, NUP37, PAK3, PDCL3, PDGFRA, PDGFRB, PGF, PI4K2A, PIK3R1, PKD1, PLN, PPARG, PPP1R8, PRKAR1A, PSMC2, PSME1, PTPRJ, PXN, RAB11A, RAB14, RBMXL1, RIF1, RIPPLY3, RNF123, ROBO1, SCAF1, SEC11C, SEMA5B, SHANK1, SHH, SP100, STAT3, SULF2, TBC1D24, TBC1D8B, TBX2, TEK, TLR8, TMBIM4, TMEM38A, TNF, TRAF2, TSC1, UBE3A, UCP2, USP47, VEGFC, VIL1, WFS1, WNT4, XCL1, XRCC3, XRCC5, ZBTB16, ZNF24
Column: bt-30-1-98-supple2.xlsx-GO_BP-Unnamed_992

Genes (99): ACOX3, AIMP1, ALKBH5, APPL2, ATAD5, ATP6V0A4, BARX1, BIRC7, BMP15, C4BPA, CACNA1F, CACTIN, CD40LG, CEP192, CLOCK, CLSPN, CUL5, DLL4, DUSP16, EZR, FADD, FZD1, GMNN, GNPAT, H2AC13, H4C2, HERC1, IL20RB, IL23A, INPP5K, ITCH, JAM2, LANCL2, LGR4, MBOAT7, MELK, MRPL35, MYOC, MYOCD, NEUROG3, NFKBIA, NOG, NRP1, PDCL3, PDGFRB, PGK2, PIMREG, PIN1, PIP4K2C, PKP2, PLP2, POU4F1, PPBP, PRKN, PSMC3, PSME2, PSPN, PTPRN2, REN, RETREG1, ROBO1, ROBO2, RTRAF, RUNX1, SDCBP, SEL1L, SERPINB3, SHOX2, SIX6, SLC12A5, SLC25A40, SLIT2, SNCA, SPARC, STAT5B, STYXL1, TBX5, TERF2IP, TESK1, TNFRSF1A, TRIM5, TRPM8, TSNAX, UCN, UCP3, VPS35, VPS37C, WARS1, WNT3A, WNT5A, XRCC5, YBX1, YOD1, YY1, ZBTB7B, ZNF598, ZNF703, ZNF85, ZSCAN21
Column: bt-30-1-98-supple2.xlsx-GO_BP-Unnamed_993

Genes (98): AKAP12, ALG8, ARHGEF5, ATL1, ATR, BAP1, BCL2L1, BRSK1, BTRC, C3, C4BPB, CCL1, CCNP, CD27, CD7, CDK5RAP1, CEACAM6, CFLAR, CHMP3, CMTM6, COQ3, CREB3L2, DET1, EDEM2, EIF1AY, FGFRL1, FZD4, GINS1, H2AC15, H4C5, IRX3, ITGB1BP1, KIF13A, LONP2, MAGEF1, MAPKAPK2, MZF1, NGF, NKRF, NLGN3, NSD2, NUB1, NUP54, OSM, PARD3, PAX6, PCDHB14, PCM1, PDPK1, PIAS4, PIP, PLOD3, PLSCR1, POU4F1, POU4F2, PPEF1, PPP1R10, PPT1, PRKN, PRR16, PSMC4, PSPC1, PTK2, PTX3, RBM25, RNF128, ROR2, RORA, RPS6KA1, SELENOK, SERPINE2, SH3BP5L, SLC22A6, SLC25A23, SLC50A1, SNRNP70, SPAG6, SPOCK1, STAT6, STRADB, TBX6, TGFB1, TNFRSF18, TTYH3, UBE2O, UNC5C, USF1, USP53, VANGL2, VCP, WARS1, WNT7B, YWHAB, YWHAZ, ZC3H12A, ZCCHC3, ZNF91, ZP3
Column: bt-30-1-98-supple2.xlsx-GO_BP-Unnamed_994

Genes (99): ACP3, ADA2, ADIPOQ, ANKH, BAX, BNIP2, BPIFB1, CACNB3, CAMK2N1, CASQ2, CBLL1, CCL2, CD28, CD44, CDK11B, CEP76, CERS5, CHFR, CHMP6, DDX4, DMAP1, DNAJC10, ECSCR, EGLN1, ELP3, ENPP3, ERMN, FBXW7, FCN3, FGF18, FIGNL1, FZD6, GAL, GPR37L1, GPRC5B, H2AC16, H2BC11, H4C13, HDAC3, HMGA2, IFT57, IRX1, LHX4, NBL1, NGFR, NGRN, NOG, NTSR1, OTX1, PARD6A, PARN, PAX2, PCDHB13, PDGFD, PDGFRB, PIK3C2A, PITX3, PLTP, POGLUT2, POU3F4, POU4F2, PPM1A, PPY, PRDM16, PROX1, PRRX1, PSMC5, PTEN, RAB1A, RAB33B, RPS27L, RPS6KA3, RPS6KB1, RUNX3, SARAF, SIAH1, SLC39A7, SLC44A4, SPP1, STK10, STX18, STYXL1, TBX3, TESMIN, TGFB3, TRIM27, TSG101, TTPA, TYMS, USP1, USP26, VEGFA, WNT1, WNT2, XBP1, YWHAE, ZBTB35, ZFP36, ZNF76
Column: bt-30-1-98-supple2.xlsx-GO_BP-Unnamed_995

Genes (98): ADGRG1, ADIPOR1, APIP, ATP6AP1, AVP, AVPR2, BAG1, BCL2L2, BLM, BPI, CA1, CALB1, CALM3, CARTPT, CCL3, CD14, CD27, CD8A, CDON, CFHR5, CHST15, COG3, CPEB4, CUL3, DLL4, ENPP1, FEM1A, FGF16, FOXQ1, FZD5, FZD8, GEMIN8, GGTLC2, GHRL, H2AC6, H4C7, HNF1B, ISL2, JADE1, KCTD10, KSR1, LRRK1, MAPK10, MARF1, METTL22, METTL3, NCAM1, NKX3-1, NOX5, NUMB, NUP98, ODF2L, OTX2, PAF1, PAX2, PAX6, PCDHB11, PDPK1, PEPD, PIAS1, PIK3C2B, PKHD1, PLK1, PON1, POU4F1, PPARA, PPP2CA, PPP3CA, PRDM14, PRKAR1B, PRNP, PSMD6, PURA, RAC1, RAN, RPS27A, RPS6KB1, SAPCD2, SET, SOD1, STX4, STYXL1, SYNPO2L, TBX20, TGFBR1, TLR9, TST, TTR, UBA52, USP13, VCAM1, VEGFB, WNT2, WNT5A, XK, YWHAG, ZNF136, ZNF143
Column: bt-30-1-98-supple2.xlsx-GO_BP-Unnamed_996

Genes (98): ACTN4, ACVR1, ANO1, APIP, ARHGAP24, ATRX, AUP1, BDKRB2, BHLHE41, CAV1, CCK, CCL3L1, CCNF, CDK12, CDON, CNOT9, COL25A1, CSRNP2, CUTC, DMAC2, EIF4ENIF1, ENPP2, ERRFI1, GATB, GKAP1, GPR55, GPRC5B, H2AC4, H4C14, IQGAP1, IRS2, KIDINS220, LEF1, LRRC8A, MAGI2, MAIP1, MAP2K5, MAP4K4, MAPKAP1, MAPKAPK3, MS4A1, NCK1, NECTIN2, NIBAN2, NME1, NR4A2, OVOL1, PAX6, PBLD, PCDHB10, PIK3C2G, PLAGL2, PLRG1, PML, POU4F1, PPARA, PPP2R1A, PPP3CB, PRCP, PRKAR2A, PRKRIP1, PSMC6, PTGER3, PUM1, RAC2, RARS1, RFX2, RIN2, RPS6KA5, RRAGC, RRAS, RTP3, SETMAR, SLC22A13, SLC30A10, SORL1, SPOP, SRI, STXBP1, SUFU, SYNDIG1, TCF7, TCHH, TMA7, TRAF4, TRIM25, TTC3, UBB, UGT1A1, VCP, VEGFC, WDR76, WNT3, WNT7A, YWHAE, YWHAH, ZBTB16, ZNF140
Column: bt-30-1-98-supple2.xlsx-GO_BP-Unnamed_997

Genes (99): ADGRB1, ADIPOQ, AKIRIN2, ANKRD53, ANP32E, ATAT1, ATP7A, AZGP1, BACH1, BCL11B, BECN1, CA2, CBX8, CCL4, CCM2, CD8B, CDC5L, CDK5R1, CEP57, COLEC11, DYNLRB2, EIF2AK2, ETAA1, FOXP3, GGTLC3, H2AB3, H2AC17, HAND2, IKBKE, INAVA, INO80, INPP5K, KCNQ4, KLF4, LAMTOR1, LIN28A, MLXIPL, MRPS17, NCAPG, NDN, NDUFA13, NDUFAF5, NEMF, NKAIN1, NME2, NOX5, NRP2, NVL, OAZ3, OPN1MW2, P2RX7, PARD6B, PCDHB9, PCGF2, PDCD1LG2, PDPK1, PEX7, PIK3CA, PJA1, PLAUR, PLEKHN1, PLS1, PLXNA3, POU4F2, PPARD, PPP3R1, PYGB, RAB23, RAC3, RASA1, RECQL5, RELN, RGS2, RIC8B, RREB1, RUNX1, SELENOT, SERPINB3, SLC2A10, SMG8, SMOC2, SOS1, SOX18, SRF, SS18L2, STXBP2, THY1, TRIM26, TRPV6, UBC, UBE3B, UGT1A1, VEGFA, VLDLR, WNT5A, WNT7B, YWHAZ, ZEB1, ZNF148
Column: bt-30-1-98-supple2.xlsx-GO_BP-Unnamed_998

Genes (98): ACOX1, ANKRD53, ANKZF1, APLN, ATM, ATP13A3, AVPR1A, BAG6, BDNF, BLM, BRCA2, CA7, CAMK2D, CASP8, CCL5, CCNJ, CD34, CDC73, CEACAM1, CHRNA9, CRLS1, CSAD, DPEP3, DYNLRB1, FGF23, FXYD7, GHRL, GPRC5B, GRWD1, H2AC18, HECW2, JAM3, KCNH6, KIRREL3, KLK6, MAP3K20, MAPKAPK2, MOSPD1, MRPS7, NAT14, NEURL1, NIN, NME3, NRP1, P2RY1, PCDHB6, PDPK1, PEX13, PHC3, PIK3CB, PLAA, PLCG1, PMAIP1, POLR3K, POR, POU4F3, PPARD, PPP1CC, PPP2R1B, PRDM6, PRKAR2B, PTGER4, PVRIG, PYGL, RAG1, RAPGEF2, RLN1, RNF113A, SASH3, SFXN1, SHANK1, SIX1, SIX6, SKAP1, SLC7A10, SMPD3, SNX3, SOX2, STXBP3, TCF15, TENT4B, TFPI2, TLN1, TMEM176A, TNNI3K, TWIST1, UBE3D, UBL5, UCN, USP17L24, UTP14C, VEGFB, VTN, WNT6, WNT8A, ZBTB16, ZBTB17, ZNF205
Column: bt-30-1-98-supple2.xlsx-GO_BP-Unnamed_999

Genes (100): ACTG1, ATG5, AVPR1B, AZU1, BOK, BST1, BTG1, CA12, CAB39, CBFB, CCL5, CCL7, CDC6, CER1, CLDN18, CLEC6A, CRISPLD2, CRLS1, DHFR, DHX58, DOCK5, EIF2A, EIF3L, EXOSC3, FBXL18, FXYD6, GLRX2, GNL3L, H2AC20, IL21, IRAK4, KMT2B, LDB1, LGR4, LONP2, MSRB1, MTRFR, MYOM2, MYOZ2, NELFE, NQO2, NTNG2, OC90, OSM, OTUB1, PAF1, PCDHB4, PFAS, PIK3CD, PLCG2, PML, POR, PPARG, PPEF2, PPP1R14C, PPP2CB, PPP2R2A, PRKCA, PTK6, PUM1, RAB11A, RBBP6, RERE, REXO4, RHBDF1, RLN2, S100A1, SCGB1A1, SELENOT, SERPINE1, SETMAR, SFXN5, SH3GLB1, SHKBP1, SIX3, SLC25A32, SOCS3, SPHK1, SRGN, STEAP4, STX17, TCTN1, TM4SF20, TNMD, TRAPPC1, TRPV5, USP17L5, USP44, VEGFC, VEZF1, WFS1, WNT11, WNT5B, WNT7A, WWOX, ZFP36L1, ZNF148, ZNF207, ZNF253, ZYX
Column: bt-30-1-98-supple2.xlsx-GO_BP-Unnamed_1000

Genes (97): ADIPOR2, ALMS1, ARHGEF7, ATP6V1F, BAIAP2L2, BBS7, BCL6, BICD1, CAAP1, CACNA1A, CALM1, CCL8, CD74, CD80, CDC20, CNGB3, COLEC12, DLG5, ELL, FERMT1, FIS1, FOXL2, FXYD5, GALR2, GHRL, HACD1, HDAC4, HEATR3, IMMP2L, KCNQ5, LGR4, LOC102724197, LRP8, MAP10, MAPK8IP1, MED1, MEPCE, MRNIP, NDUFAF1, NEDD4, NEUROG3, NIPAL2, NMT1, NPFFR1, OTX1, PAGR1, PCDHB3, PCP4, PECAM1, PFKFB1, PIK3CG, PLK1, PMM1, POU1F1, POU4F1, PPARG, PPP2R2B, PRG2, PRKCD, PSD, PSMD9, PTGIS, RAB23, RAB34, RAP2B, RBM3, RNF8, RWDD1, S100A9, SELENOK, SETDB2, SFPQ, SIRPG, SKI, SLC7A5, SLIT2, SLITRK2, SOCS1, SOX17, SQSTM1, STAT1, SUPT6H, TCF21, TMOD1, TNIP2, TP53INP1, TXNRD1, USP42, VGF, VIM, WDR35, WNT1, WNT11, WT1, ZBTB7B, ZNF154, ZNF175
Column: bt-30-1-98-supple2.xlsx-GO_BP-Unnamed_1001

Genes (99): ACOD1, ACVR2B, ANGPTL6, ANKRD27, ATP5F1E, BAG6, BID, CAB39, CACNA1C, CALCR, CCL11, CCNB1, CD244, CD86, COP1, FUZ, FXYD4, FZD5, GAL, GGNBP2, GGTLC1, H2BC13, H4C15, HERC5, IL17RB, IL26, IQGAP1, LAPTM5, LHX2, MED1, MUL1, MYPN, NCAPD2, NDNF, NEDD9, NKX1-1, NODAL, NOG, NOS1AP, NR4A3, OTULIN, OTX2, PABPN1, PCDHB2, PECAM1, PFKFB2, PHB1, PIK3R1, PMAIP1, PMM2, POU3F2, POU4F2, PPAT, PPP1R14A, PPP2R2C, PPY, PRDM2, PRKAA1, PRKN, PROP1, PSEN1, PTK7, RAB3A, RAB8B, RARA, RBM4, RELN, RNF2, RRAGC, S100A10, S100A14, SALL4, SFRP1, SKIL, SLC25A27, SLC38A1, SPATA2, SPHK1, SPINK1, SPRY4, STAT3, SURF4, TBC1D10A, TFAP2A, TMSB4X, TRAPPC12, UBA52, USP40, VAMP8, VHL, VIP, VPS37C, WNT2B, WNT5A, XBP1, ZBTB7B, ZNF157, ZNF219, ZNRF3
Column: bt-30-1-98-supple2.xlsx-GO_BP-Unnamed_1002

Genes (97): ABCG2, ARL6, ATOH1, ATP5PO, AVPR2, B2M, BCL10, BEST1, BMP2, BRD2, BST2, CACNA1D, CC2D2A, CCL13, CD38, CD81, CDK1, CDK12, CDKL3, CX3CL1, EIF4H, ERAP1, GCNT3, GHRL, GPR68, H2BC15, IMMP2L, KIF14, KLHL13, KRIT1, LEPROT, MARCO, MIXL1, MLST8, MRPS2, MTG1, MYOCD, NIPA2, NOD2, NONO, NREP, NRP2, OVOL1, PALB2, PAWR, PAX8, PCK1, PFKFB3, PGA3, PIK3R2, PLA2G7, PLCE1, PML, POU3F3, PPAT, PPEF1, PPP2R3A, PRKAA2, PRKAG2, PRKCE, PRNP, PROX1, PRR5L, PXDN, RAB4B, RASA1, RBMS1, RNASEH2C, S100B, SEMA7A, SERPINE2, SLC2A9, SMPD3, SPINK2, STAT5B, SYMPK, TBC1D13, TET1, TFAP2B, TM7SF3, TNF, TNFSF8, TUSC3, TYRP1, UBA6, UBB, UBE2Q1, USP7, VCPKMT, WIPI1, WNT7A, WNT9B, XDH, YBX2, ZMIZ1, ZNF174, ZNF703
Column: bt-30-1-98-supple2.xlsx-GO_BP-Unnamed_1003

Genes (97): ACE2, ACP4, ADIPOR1, AIM2, ASXL2, BARHL1, BEST2, BTG4, CCL14, CCND2, CDC25A, CPNE3, CTC1, CTU1, CXCL12, DDX60, DHRS3, DLL4, DOK5, E2F8, FZD5, H2BC14, IGSF9, IL1R2, IL20RA, INPP5K, LINGO1, MAP3K20, MAPK12, METTL3, MEX3C, MKKS, MVB12A, NAA16, NDRG4, NEFL, NOLC1, NOS3, NPY4R, NR2F2, NRP1, OR51E2, P2RX4, PAX1, PDZK1, PFKFB4, PGA4, PIK3CA, PIN1, PPARG, PPBP, PPP1R9A, PRLH, PROK2, PROP1, PSCA, PSEN1, PTCH1, PTPA, RAB24, RAB6A, RAB6C, RAB7A, RAD21L1, RASSF2, RBMS2, RNF111, RNF31, RPF2, SBDS, SERPINF1, SFRP1, SKIC8, SLC8B1, SLCO1C1, SNX4, SPINT1, STATH, STK40, TMEM127, TMEM163, TNFAIP1, TRPV1, UBC, UCP3, ULBP3, USP48, VAMP2, VPS4B, VRK3, WNT7B, WT1, XPO1, YTHDF2, YY1, ZNF175, ZNF236
Column: bt-30-1-98-supple2.xlsx-GO_BP-Unnamed_1004

Genes (96): ACVR2B, ADIPOQ, ALKBH4, ANGPTL4, ARL6, BAG5, BCLAF1, BRIP1, CAMK2A, CAMK2D, CCL15, CCNJ, CD244, CDC25B, CDK5R2, CDKL3, CER1, CLN6, CXCR4, CXCR5, DBF4B, DCAF15, DPYSL5, DUSP21, DYSF, EIF4ENIF1, EXOSC10, FERMT1, FTHL17, FZD3, GPRC5D, HOMER2, IFT57, IL36G, KGD4, KIRREL1, KLHL25, LEPROT, LRFN4, LRRC7, LY86, MAEL, MED1, NDNF, NEO1, NKAP, NOTCH1, P2RY1, PAX2, PCK2, PENK, PFKFB2, PFKL, PIK3CB, PITX2, PLEKHA2, PPP2R5C, PRKACA, PSEN2, PSME3IP1, PTGS2, RAB27A, RAPH1, RBMY1A1, RHBDD1, RIPK1, ROBO2, SAR1B, SERPINB3, SFRP2, SLC30A1, SPP2, STC1, STK26, SYNGAP1, TGFB1, TNFAIP3, TNFRSF12A, TNIP2, TNKS2, TRAF7, TRPM3, TRPM4, UBA7, UBE2J1, UGCG, VAMP7, VPS11, WASHC5, WASL, WNT11, XBP1, YWHAB, ZBTB14, ZNF177, ZNF287
Column: bt-30-1-98-supple2.xlsx-GO_BP-Unnamed_1005

Genes (93): ACP3, ACVRL1, AKIRIN1, ANGPTL4, ASPN, ATP7B, BAG4, BTBD18, CALM1, CCL16, CCND3, CDC25C, CFLAR, CHD7, CHMP6, CLEC1B, CNTNAP1, CPSF2, CYCS, DDHD1, EIF2AK3, GPATCH3, GRAMD1C, HACD3, HOMER1, KCNK13, LGMN, MAGOHB, MAP3K20, MAPKAPK3, MMP20, MRRF, MYO19, MYOCD, NDEL1, NELFE, NETO2, NF1, NOTCH2, NPLOC4, NUDT15, P2RY6, PAX3, PDCD2, PDP1, PFKM, PICALM, PIK3CD, PLA2G1B, PLGRKT, PPARD, PPP2R5A, PRKACA, PRKACB, PSEN1, RAB5C, RB1CC1, ROS1, SCN1B, SEMA3G, SEMA6A, SFRP4, SGIP1, SGSH, SLC1A3, SLC30A2, SLX1B, SPOCK1, STK3, SYK, SYT17, TCF7L1, TET2, TGFB1I1, TMEM107, TNFSF13, TNNT1, TOMM40L, TRPV4, TXNDC12, UBA3, UBAP2L, UBE2A, UGT2B7, UQCC2, VASH2, WNT3A, WRN, XDH, YWHAZ, ZIC3, ZNF580, ZSCAN26
Column: bt-30-1-98-supple2.xlsx-GO_BP-Unnamed_1006

Genes (95): ADAM17, AICDA, AIMP1, ALKBH1, ASCL3, ATG5, ATP1A2, ATP5PB, ATP8A2, ATRAID, BAG3, BCL2, CARD14, CAST, CCL17, CDC25B, CDC27, CDK1, CDK16, CEACAM1, CEP290, ESRP1, FAM20A, GOLGA8N, GPRASP3, HAUS6, HIF1AN, IL27RA, ITGA8, KCNK12, KCTD3, KIF18A, KL, LEF1, LHX9, MED30, MMRN2, NABP2, NAV3, NETO1, NLRX1, NOX4, NPM1, NTN1, ORAI2, PAX5, PF4, PFKP, PHB1, PIK3CG, PKN1, PLAT, PLEKHJ1, PPARG, PPP2R5B, PRKACB, PYM1, RAC1, RECK, RELN, RPA1, RTN4R, SFRP5, SGTA, SLC25A33, SLC30A3, SLC37A1, SOBP, SRC, STK4, STX7, SYBU, TFEB, TGFB2, TNFRSF14, TNN, TNNT2, TREM2, TRIP11, TRPM4, TWF1, TXNDC11, UBE2B, UBE2W, UGT2B10, VEZF1, VPS35, WNT3A, XK, XPA, XRCC5, ZC3H12A, ZDHHC14, ZFP36, ZNF189
Column: bt-30-1-98-supple2.xlsx-GO_BP-Unnamed_1007

Genes (95): ACP4, ATG5, ATP2A1, ATP6V0C, AVP, BABAM2, BMERB1, CACNA1C, CCK, CCL18, CCL3, CDC25C, CER1, CLIC6, CTSA, CUBN, DNAJC27, DYNC2I1, EOMES, FMNL1, GDAP2, IFT80, INO80B, LNPK, LRRK1, MAP3K7, MED1, MRTO4, MUS81, NANOG, NCOA3, NDE1, NF2, NLRP2, NPLOC4, PAGR1, PANX2, PAX6, PDE3A, PF4V1, PFN2, PGAM1, PHF23, PIK3R1, PIWIL1, PLAU, POLR2D, PPM1A, PPP2R5C, PRKACG, PRKCA, PRKD1, PROK1, PRPH2, PSEN1, PTH, RAB8B, RAC2, RGMA, RHOT1, RIPK2, RNF34, ROCK2, RPA2, RPS6KA4, SCX, SEC14L1, SERPINE1, SLC30A4, SS18L2, SSBP1, STK11, SYCE3, TBC1D3F, TCEAL7, TGFBR2, TMX2, TNIP2, TNNT3, TP53INP1, TRMT112, UBE2D1, UBE2M, UGT2B15, UQCC2, USP17L3, USP3, VPS25, VTCN1, WNK1, WNT4, XPC, YES1, ZEB2, ZNF202
Column: bt-30-1-98-supple2.xlsx-GO_BP-Unnamed_1008

Genes (94): ABCC8, ACTN4, ADM2, ANO1, APTX, BCAS3, BMP4, BTG4, BTNL8, CACNA2D1, CCL11, CCL19, CCNI2, CD36, CD40LG, CDC34, CDC37L1, CDC73, CDK17, CDK5R1, CDK5RAP3, CELF4, CEP126, CFP, CUTC, DPH7, ERCC6L, FADD, FBXW4, FBXW7, FSD1, FZD6, GDAP1, GPRC5C, H2BC9, INPP5K, JPH1, KCNIP4, LAMTOR1, LARS1, LEF1, LZTS2, MAP4K4, MUL1, NFATC2, NHERF1, NIN, NPY5R, NRIP1, NUP214, PAK3, PANX2, PARP6, PAX7, PGAM2, PGF, PIAS2, PIK3R2, PJA2, PLCG1, POLR3B, PPP1R10, PPP2R5D, PRDM16, PRKACB, PRKCQ, PTTG1IP, RAF1, RDX, REC8, RGPD5, RPH3AL, RPL29, SERPINE2, SHANK3, SLC25A28, SLIT2, SRSF5, SSH1, STAT3, SUV39H2, TARBP2, TGM1, TLR9, TNFSF18, TNXB, TRPV2, UBE2D2, UGT2B17, VMA22, XRCC1, YWHAH, ZFAND5, ZNF205
Column: bt-30-1-98-supple2.xlsx-GO_BP-Unnamed_1009

Genes (93): ACP4, ACVR1, ADIPOQ, ANAPC1, ATAD5, BCL2L12, BST2, CACNB2, CALCA, CALM2, CALR, CAPN1, CAPN2, CASQ1, CCKAR, CCL19, CCL20, CD38, CD44, CDKL5, CEP63, CFAP410, CNOT6, CPEB4, DCXR, DUSP22, ECRG4, EIF2AK3, FBXL12, FOXN1, GNG12, GPRC5C, GREM2, HAO1, KCNK10, KIF17, LINS1, LRSAM1, LUZP1, MARS2, MLXIPL, NELFE, NEUROG3, NFE2L2, NTF3, PAX9, PCP4, PGC, PGD, PHB1, PID1, PIK3CA, PIN1, PLD1, PPP1R14D, PPP2R5E, PRDM15, PRDM8, PRKAR1A, PSMA1, RAG1, RBX1, RELA, RELL1, RETN, RETREG1, RHBDD1, RIOK3, RNF121, RPS6KB1, SCARB1, SCYL2, STRIP1, SUCO, SYNPO2L, TBL1XR1, TCN1, TELO2, TGM2, TLR7, TM7SF3, TMEM14C, TMEM161A, TPM1, TRPM4, TTLL7, UBE2D3, UGT8, VPS35, XRCC2, ZDHHC4, ZNF217, ZSWIM4
Column: bt-30-1-98-supple2.xlsx-GO_BP-Unnamed_1010

Genes (94): ADIPOR2, ADPRS, AHRR, ATP6V1A, AVPR1A, B4GALT6, BST2, BTK, CABP4, CACNB3, CAPN3, CASP3, CASR, CCL21, CCL24, CD40, CDC50A, CDK18, CDK5RAP3, CEP85, CNTLN, CPLANE2, CRBN, CUL5, DOCK7, E2F8, EHMT1, FGF19, FNIP1, FZD4, HAND2, HAP1, IL18RAP, INAVA, LACRT, LITAF, MAP3K12, MAVS, MKS1, MRAP, NCK2, NFIB, NHERF1, NR1H2, NTF4, PAX8, PBX1, PDGFB, PHF1, PHIP, PIK3CB, PIP4K2A, PLD2, PPP1R2C, PPP6R3, PRDM14, PREX1, PRKCZ, PRKN, PSMA1, PSMA2, RAG2, RET, RRM1, SDAD1, SERPINA1, SHH, SKOR2, SMYD2, SYT4, SYVN1, TBC1D8B, TCL1A, TERF2IP, TGM3, TNIP3, TPM2, TREM2, UBE2E1, UFSP2, WLS, XRCC4, YBX2, YJU2, YTHDF2, ZDHHC18, ZFAND6, ZFYVE9, ZNF106, ZNF135, ZNF219, ZNF224, ZNF598, ZPR1
Column: bt-30-1-98-supple2.xlsx-GO_BP-Unnamed_1011

Genes (96): ACTB, ARID1B, ATP1A4, AVP, B4GALT5, BBS7, BMI1, BMP5, CALM2, CAMKMT, CASQ2, CCL22, CDKL3, CUL4B, CX3CL1, DCSTAMP, DYNLT1, DYSF, EPC1, EXOC1, FBXL8, FBXW7, FIGNL1, FOXP2, FYCO1, FYTTD1, FZD5, FZD7, GRHL2, H2BC17, HHIP, IL18R1, ISLR2, KDM4A, KMT2E, KNDC1, LHX9, LRP8, MALL, MAP3K14, MBIP, MTMR2, NANOG, NCAPG2, NR4A3, NSUN2, NTRK1, ODAM, PARD3, PARN, PARP9, PBX2, PFKFB2, PGK1, PHLDB2, PIK3CA, PIK3CD, PKD2, PLTP, POR, PPM1F, PRKCA, PSMA2, PSMA3, PTGES, RAP1A, ROCK2, RPTOR, RSL24D1, RTF2, RXRA, SEC61A2, SERPINB9, SIDT2, SLC38A2, SLC44A4, SMURF2, SPSB3, SSH1, TAC1, TBX20, TCHH, TEAD2, TESC, TGFBRAP1, TLR8, TNFSF15, TPM3, UBE2G1, VAV2, VPS35, XCL2, XRCC5, ZMYM2, ZNF750, ZP3
Column: bt-30-1-98-supple2.xlsx-GO_BP-Unnamed_1012

Genes (92): ACVRL1, ADIPOR1, ANGPTL8, ANLN, ATP1B1, AZIN1, BCL6, CARF, CASP1, CCL23, CD69, CD84, CEP70, CNOT8, CPNE1, CUL4A, CUL4B, CXCR4, EXOC2, GDF15, H2BC21, HERPUD1, IFT122, IL21, IL33, ITCH, KDM2B, LAMTOR1, LRP8, LTB4R2, MACIR, MRTFB, NAA40, NCAPG2, NCKIPSD, NDFIP1, NIN, NLE1, NLGN3, NR1D1, NR4A3, NTRK2, NYAP2, OR2A4, OTUD7B, PARP16, PAWR, PBLD, PBX3, PFKL, PGK2, PICALM, PIDD1, PIK3C3, PIK3CB, PIK3CG, PKHD1, PLXNA1, PRDX2, PRKCB, PSMA3, PSMA4, RELA, RND2, RPAIN, RPGRIP1, RSRC1, SACK1G, SALL1, SCG2, SDCBP, SIAH1, SLC6A4, SOCS3, SRCIN1, SYNJ2BP, TACR2, TAOK1, TBCD, THRA, TIPIN, TLR7, TPM4, TRIM68, UBA6, UBE2G2, UNK, VDR, VPS13D, YTHDC2, YY1, ZC3H12A
Column: bt-30-1-98-supple2.xlsx-GO_BP-Unnamed_1013

Genes (96): ABHD5, ADAM17, ADAMTSL4, ALPK1, APPL2, ATP1B2, BTG2, C1orf56, CALM2, CALM3, CAMK1D, CCL24, CCL28, CCNT1, CD38, CD40, CD74, CDH26, CPEB1, CUL3, CXCL12, CYP7B1, DCLRE1B, EFHC2, EIF2B4, FBXO48, FZD5, H3C1, HDAC9, HERC1, HTRA3, IMPACT, KCNAB1, KLHL1, LOXL3, MAPK1, MIOS, MOB2, MTA3, MUL1, MZB1, NTRK3, ODAM, PAX1, PAX8, PCBD1, PCID2, PDGFB, PDGFRB, PEAK1, PFKM, PGM1, PIH1D1, PIK3CD, PIK3CG, PIK3R1, PLA2G1B, PLXNA2, POLDIP3, PRDM11, PRKCA, PRKCB, PRR7, PSMA4, PSMA5, RAP1B, RMND5B, RPL23, SBF1, SEMA5A, SERPINA7, SESN2, SLC4A9, SLMAP, SPIRE2, SPTBN5, SRGAP2C, SSH2, TAF3, THRB, TLR8, TMBIM6, TMCO1, TMEM100, TMEM38B, TNMD, TPR, TRIM41, TTC19, UBE2H, UPF1, VLDLR, WDFY1, YWHAE, ZC3H12A, ZNF613
Column: bt-30-1-98-supple2.xlsx-GO_BP-Unnamed_1014

Genes (92): ACTN4, AGBL2, APOBEC3B, APPL2, ATP5MC1, AXL, BAG5, BID, BIK, BLOC1S5, BMP6, CA2, CASP4, CAT, CCDC8, CELF4, CEP97, COX16, CRELD1, CTNNBIP1, CUL2, CUL4A, DACT1, DDIT4, DUSP26, EIF2AK3, EIF2B3, FBXO38, FOSL1, FZD5, H3C4, HAND1, HAPLN2, HDAC4, HSP90B1, ITIH5, KLK6, MAP1S, MAPK3, MAPKAPK3, MAVS, MCTP2, NAA15, NABP1, NANOG, NKX6-1, NPVF, NTSR1, PAX2, PCBP1, PCNA, PDGFD, PDGFRA, PFN2, PGM5, PHOX2B, PID1, PIK3CG, PIK3R2, PINX1, PLA2G2A, PLAC8, PLXNB1, PPP3CA, PPT2, PRKCD, PSMA6, PTN, RAB7A, RAP2B, RB1CC1, REST, RTN4, SH3GL2, SH3RF1, SIAH2, SLC25A18, SLC35F6, SPAG9, SPDL1, TAL1, TCAP, TCEA1, TFRC, TIAM1, TRPV1, UBE2I, USP14, VPS25, YOD1, ZDHHC13, ZFAND6
Column: bt-30-1-98-supple2.xlsx-GO_BP-Unnamed_1015

Genes (93): ANGPTL4, ARL8B, ATP1B3, ATP5PF, ATP6V1B1, AVPR1A, AZU1, BMP7, BTG2, CA9, CAD, CALM3, CAMK2N1, CAV3, CCL25, CCNJL, CD28, CD47, CDK1, CDON, CEP290, CNTN2, COA4, CUL1, CUL5, CXCL14, DAGLA, DDX54, DUSP26, EIF2B2, FGF23, H3C3, HAUS4, HOPX, IL23A, KAT6A, KCNK16, MAPK7, MIEF1, MYO18B, NDEL1, NDFIP2, NKX2-1, NR4A2, NTN1, PAX3, PDHA1, PHIP, PIN1, PINX1, PLA2G10, PLA2G1B, PLA2G5, PLA2G6, PLXNB3, POU3F3, PPP3CB, PRKCB, PRKCD, PSMA5, PSMA7, PSMC5, PTPN1, RAB29, RARA, RIC8A, RMND5A, ROCK2, RPTOR, SDC1, SELENOS, SEMA3B, SHC1, SLC2A10, SMURF1, STARD13, STIL, STRADB, TAOK3, TESC, TGFB1, THOC3, TMBIM1, TMEM38A, TNFRSF12A, TRPM2, UBE2L3, ULBP2, USP6, ZDHHC11, ZNF335, ZNF622, ZSWIM5
Column: bt-30-1-98-supple2.xlsx-GO_BP-Unnamed_1016

Genes (95): ABCB1, ACTN4, ADGRV1, ADTRP, ANGPT4, AREL1, ASPSCR1, ATP6V1B2, AXL, BBS7, BCL2, BLOC1S4, BMPR1B, BRIP1, CACNA1F, CAMK2B, CAMK2N1, CAMSAP3, CCNT2, CYB5R4, DMRTA2, DUSP16, ECSIT, EIF2B5, ESX1, FOXP3, FUZ, GDF3, GGNBP2, GID8, GJC2, GRHL2, H3C6, HAND2, HDAC7, HMBOX1, ING3, IRX1, ISG15, KCNH6, KLF7, LDB2, MAPK8, MEAK7, METRN, NMNAT1, NODAL, NUP37, ONECUT2, ORMDL1, OXR1, PAX5, PDCD2, PDCL3, PIGT, PIH1D1, PKD1, PKD2, PLA2G2A, PLAGL2, PML, PPARA, PPM1A, PPP1R11, PRCP, PRKCE, PSAP, PSMA6, PSMB1, RNASE1, ROBO1, SARNP, SETDB1, SFRP1, SHMT1, SLC25A2, TBX2, TBX20, TGFB2, TJP1, TMEM100, TOLLIP, TRPM8, TSC1, TTBK1, UBE2V2, ULBP1, USP2, USP38, VIPAS39, WASF1, WNT10B, WWC3, XCL1, ZNF398
Column: bt-30-1-98-supple2.xlsx-GO_BP-Unnamed_1017

Genes (97): ABCB4, ADAMTS3, ALS2, ARNT2, ASPSCR1, ATP7A, ATRAID, AVP, AVPR1B, BACH1, BCL10, BTG2, CALCR, CALM3, CAMK2A, CARD14, CARTPT, CD34, CDH1, CDT1, CSRNP3, CX3CL1, DDX39B, DTNBP1, FBXL17, FHOD3, GNPAT, GPRC5A, H3C11, IKBKE, IL33, ITFG2, MAPK11, MCPH1, MRTFA, NELFE, NEURL1B, NOS3, NUCKS1, OGG1, OR2S2, ORMDL3, PAG1, PARL, PAX6, PDCD1LG2, PDCL3, PDHA2, PHKG2, PKD2, PLA2G1B, PLA2G5, PLAUR, PLCE1, POU3F4, PPARD, PPP2R3C, PPT1, PRDM1, PRDM16, PRKCD, PSMA7, PSMB2, PTPN2, RELB, RNASE2, ROBO2, RSPO3, SECISBP2, SF1, SFRP2, SH3BP5L, SIX3, SLA2, SLC4A11, SLIT1, SMARCA5, SOST, SPMAP2, SRRT, TBX5, TDG, TESC, TGFB3, THOC2, TMOD1, TNFRSF19, TTK, TXNL4B, UBE3A, UNC5C, USP10, USP32, VPS53, WASL, WNT16, ZBP1
Column: bt-30-1-98-supple2.xlsx-GO_BP-Unnamed_1018

Genes (96): ABCG1, ACTB, ADGRG6, ANGPT4, ANO1, ASH1L, ATOH8, ATR, BHLHE41, CACNB3, CASP8, CASP9, CD276, CHRNA9, CLDN18, CLDN5, CNBP, COXFA4L2, CROT, CTR9, DMRTC2, DPH5, DUOX1, EBF4, FXR1, GDF15, GPRC5D, IL17D, IL26, KCNE2, KCTD17, KIF14, KLF13, LNX1, LST1, MAP3K6, MAPKAP1, METTL16, MYDGF, NOTCH1, NOX5, NR4A3, NUF2, NUMB, NUP85, ONECUT2, OPA1, PAX7, PHYH, PKHD1, PLA2G2A, PLA2G6, PLEK, POU4F1, PPM1G, PPP1CC, PRDM14, PREP, PRKAG2, PSMB1, PSMD10, PTPN6, QKI, RAB29, RHOT1, RNASE3, RNF31, ROCK1, SDC4, SELENOS, SERPINE2, SFRP4, SHCBP1L, SHMT2, SKIL, SLC25A23, SLC38A1, SLIT3, SPMIP6, SUCNR1, SUMO1, SYVN1, TAS1R2, TBX6, TCL1A, TET1, TIMMDC1, TIMP2, TMBIM6, TMSB4Y, TTN, UFSP2, USP8, WNT3A, ZNF593, ZSWIM6
Column: bt-30-1-98-supple2.xlsx-GO_BP-Unnamed_1019

Paper: PMC8724844 (part 126 of 138)
